Source: Rummagene, which extracts columns of genes from supplementary tables. Genes are given as human symbols even where the study used another organism, and not in the table's order.

Genes (94): ADRB2, AIM2, APOBEC3B, AURKA, AURKB, BIRC5, BRCA2, BUB1, BUB1B, C3AR1, CAMK2A, CCL2, CCL26, CCNB2, CCNE2, CD14, CD22, CD96, CDC20, CDC45, CDC6, CDC7, CDCA5, CDCA8, CDK1, CDT1, CELSR1, CENPA, CENPE, CENPX, CHTF18, CNTD1, COL8A1, CRLF2, CXCL1, CXCL8, CYP1A1, DTL, DUOX2, F2RL1, FCER1G, GLI1, GPER1, GPSM2, HMCN1, IFIH1, IFIT1, IFNA13, IFNE, IL1B, IL33, IL4R, INCENP, IRAK2, IRF1, ISG15, ITGA2, KIF14, KIF18B, KIF20A, KIF25, MCM3, NAV2, NCAPG, NCAPH, NDC80, NKX2-6, NUF2, OAS2, OAS3, PECAM1, PLK1, POLQ, PTPN22, RAD51, RECQL4, RIGI, RSAD2, RTN4R, S1PR3, SHFL, SPAG5, SPC25, SPRY1, STING1, STX1A, SULF1, THBD, TNFRSF11A, TNFSF4, TREX1, TTK, UBE2C, USP18
Column: NIHMS2045162-supplement-Supplementary_Table_4.xls-GO_MEMKSHV_KSKSHV_long_term-Unnamed_16

Genes (100): ADRA1B, ANLN, ANXA1, APOBEC3B, ATAD5, AURKA, AURKB, BIRC5, BLM, BUB1B, C3AR1, CCL13, CCL2, CCL5, CD14, CD28, CD80, CDC20, CDC6, CDCA5, CDCA8, CDK1, CDT1, CENPE, CGAS, CHRM3, CRLF2, CXCL8, DLGAP5, DTL, EDNRA, FBXO5, FCGR1A, FGL2, FOXM1, GATA6, GEM, GINS4, GPSM2, HASPIN, HMGA2, IFIH1, IFIT1, IFNA13, IFNE, IKBKE, IL1B, IL31RA, IL33, IL33R, INCENP, IRAK2, IRF1, IRGM, KCNN4, KIF18B, KIF25, KLRC1, MCM3, MCM5, MYOT, NDC80, NLRP3, NOG, NUF2, OAS2, ORC1, PAK3, PHLDB2, PLK1, PMAIP1, PODXL, POLQ, PRAP1, PROX1, PTCH1, PTPN22, RAD54L, RIGI, SAPCD2, SLIT2, SPAG5, SPC24, SPC25, SPRY1, STING1, SULF1, TENM2, TGFA, TLR3, TLR4, TNFAIP3, TNFRSF1B, TNFSF4, TOP2A, TREX1, TSLP, USP18, WDR76, ZWINT
Column: NIHMS2045162-supplement-Supplementary_Table_4.xls-GO_MEMKSHV_KSKSHV_long_term-Unnamed_17

Genes (101): ANXA1, APOBEC3B, AREG, ARHGAP22, ASPM, ATP1A2, AURKA, AURKB, BDKRB1, BIRC5, BLM, BRCA2, BUB1B, C3AR1, CAMK2A, CCNB1, CD22, CD28, CD96, CDC20, CDC25A, CDC45, CDC6, CDCA8, CENPA, CENPO, CGAS, CYP1A1, DBF4B, DUSP1, E2F1, ESCO2, FBXO5, FGF2, GEM, GINS1, GLI1, GLP2R, GPSM2, GSDMC, HMGA2, HTRA2, IFIH1, IFIT3, IFNA13, IL18, IL1B, IL4R, IRAK2, IRF1, IRGM, ISG15, JADE2, KIF14, KIF25, MCM3, MCM5, MX1, MYD88, NCAPG, NDC80, NEK2, NR4A2, NUF2, OAS2, OAS3, PAK3, PAX6, PCDHGA8, PDE4D, PHLDB2, PLAU, PLK1, POLB, PROX1, PSG5, PTPN22, PTTG1, REC114, RIGI, SAPCD2, SFN, SLIT2, SLX1A, SMC2, SPC24, SPOCK2, SPRY1, STING1, SVIL, SYCE1L, TLR3, TLR4, TMEM100, TNFAIP3, TREX1, TRIP13, TSLP, TSPAN32, USP18, WNT16
Column: NIHMS2045162-supplement-Supplementary_Table_4.xls-GO_MEMKSHV_KSKSHV_long_term-Unnamed_18

Genes (93): ADGRG1, ADH1C, AJAP1, APOBEC3B, ATAD5, AURKA, BCR, BIRC5, BLM, BRSK2, CADM1, CCL26, CCNB1, CD96, CDC25B, CDCA8, CDK1, CENPT, CGAS, CHTF18, CIT, CLSTN2, COL15A1, CXCL6, CYP1A1, DLGAP5, DSP, DTL, E2F1, E2F8, EREG, ESCO2, FEN1, GATA6, GHRL, GINS2, GINS4, HMGA2, IFIH1, IFIT1, IFNA1, IFNA13, IKBKE, IL18, IL1B, IL33R, INCENP, INTU, IRF3, ITGA2, KCNN4, KIF20A, KIF4A, KYNU, LRFN5, MAP4K4, MCM4, MCM5, MMRN2, NCAPH, NDC80, NEK2, NUF2, NUSAP1, OAS3, PAK3, PAX6, PBK, PKMYT1, PLK1, PPARG, PRAP1, PROX1, RIGI, RSAD2, SAPCD2, SGO2, SPAG5, SPC25, SPOCK2, SPRY1, SPRY2, STING1, TGFA, TICRR, TJP2, TLR3, TLR4, TNFAIP3, TNFRSF1B, TREX1, USP18, ZWINT
Column: NIHMS2045162-supplement-Supplementary_Table_4.xls-GO_MEMKSHV_KSKSHV_long_term-Unnamed_19

Genes (93): ADAMTS1, AKR1C2, AURKA, AURKB, BCAR3, BIRC5, BRCA2, BRME1, BUB1B, CACNG8, CCL2, CCL5, CCNB2, CD177, CDC20, CDC25A, CDCA8, CDK1, CDT1, CIT, COL15A1, COL3A1, DBF4B, E2F1, FANCD2, FCGR1A, FEN1, FGF2, FGL2, GINS3, GINS4, GNA14, HEG1, HGF, HMGA2, IFIH1, IKBKE, IL18, IL1B, IL7, IRAK2, IRF1, IRF3, IRF7, ISG15, ITGA2, KIF2C, KLF4, MAPKAPK3, MCM4, NCAPG, NCAPH, NDC80, NEK2, NGEF, NLRC5, NUF2, OAS3, PAK3, PARP9, PAX6, PCDHB8, PKMYT1, PLXNA2, PPARG, PRC1, PRIM1, PROX1, PSMC3IP, PTGER2, PTPN22, PTPRD, PTTG1, PYCARD, RACGAP1, RAD51, RFTN2, RIGI, RRM2, SAPCD2, SPAG5, SPC24, STING1, SYCE1L, TLR4, TNFAIP3, TNFRSF1B, TNFSF4, TRAPPC12, USP44, VDR, XAF1, ZWINT
Column: NIHMS2045162-supplement-Supplementary_Table_4.xls-GO_MEMKSHV_KSKSHV_long_term-Unnamed_20

Genes (102): AIM2, AKR1C4, ASPM, AURKA, BIRC5, BRCA2, BUB1, BUB1B, CCL26, CCL7, CCNB1, CCNB2, CD274, CDC20, CDC45, CDCA5, CDCA8, CDK1, CDT1, CENPF, CGAS, CLSPN, COL3A1, COMP, CXCL1, CXCL6, CYP24A1, DKK2, DLGAP5, DPF3, DSP, DTL, ECT2, ESCO2, F12, FANCM, FEN1, GINS2, HTRA2, IFIT3, IL1B, IL33, IL33R, IL4R, IRAK2, IRF1, IRF3, ISG15, ISG20, ITGAL, ITGB6, KIF14, KIF22, KLF9, KNTC1, LGALS9, LRFN5, MAPKAPK3, MCM2, NDC80, NFKBIA, NLRC5, NUF2, NUSAP1, OAS3, OPN1MW3, PARP9, PAX6, PCDHB2, PDE2A, PKIA, PLK1, POLA2, POLB, PRC1, PRIM2, PROM2, PROX1, RAD51, RBM47, RFTN2, RIGI, ROBO4, RTEL1, RTN4R, SGCD, SHFL, SIPA1, SIRT6, SPAG5, SPC24, STX1B, TGFA, TICAM1, TICRR, TLR3, TNFAIP3, TNFRSF1B, TREX1, TSLP, USP44, ZWINT
Column: NIHMS2045162-supplement-Supplementary_Table_4.xls-GO_MEMKSHV_KSKSHV_long_term-Unnamed_21

Genes (99): ADAMTS1, AIM2, APLP1, ARHGAP29, BDKRB1, BIRC5, BUB1, BUB1B, CCL2, CCL5, CCNB1, CCNB2, CD14, CD274, CDC25A, CDC45, CDC7, CDCA8, CDK1, CENPF, CGAS, CHST8, CIT, CLCF1, COMP, CYP1A1, DDX11, DLGAP5, DPF3, DTL, E2F1, EPHA2, FANCM, FBXO5, FGFR2, GABBR2, GINS3, GPER1, GPSM2, HBEGF, HEG1, HGF, IFIT2, IFNA1, IKBKE, IL1B, IL33, IL4I1, INCENP, IRF3, IRF7, ISG15, ISG20, KIF14, KIF2C, KLRC1, KNTC1, MAP4K4, MAPK11, MCM4, MCM7, MMRN2, NCAPH, NDC80, NECTIN4, NFKBIA, NUSAP1, OAS3, ORC6, PARP9, PCDHGA6, PDE4B, PLK1, PLSCR1, POLG2, POLR3A, PROX1, PTPN22, PYCARD, RACGAP1, RAD51AP1, RBM47, RGS4, RORB, SACK1D, SH2B3, SHFL, SPC24, TGFA, TICAM1, TLR3, TLR4, TNFAIP3, TNFRSF11A, TSLP, USP18, USP44, ZAP70, ZWINT
Column: NIHMS2045162-supplement-Supplementary_Table_4.xls-GO_MEMKSHV_KSKSHV_long_term-Unnamed_22

Genes (94): ADAMTS17, AKR1C2, APLP1, ASB2, ASPM, AURKA, BUB1, BUB1B, CCL5, CCL7, CCNB1, CCNE2, CD14, CD96, CDC20, CDC25C, CDC45, CDC7, CDCA8, CDK1, CDT1, CLSPN, CXCL6, DBF4B, DLGAP3, DLGAP5, DTX3L, ECT2, FCER1G, FCGR1A, GALR2, GHRL, GINS3, GINS4, HASPIN, IFIH1, IKBKE, IL33, IRF3, IRF7, ISG15, ISG20, KIF14, KIF4A, MAD2L1, MAP1S, MAP2K5, MAPKAPK3, MAPT, MAVS, MCM2, MCM3, MCM5, MIS18A, NCAPG, NDC80, NEK2, NES, NGEF, NLRC5, NUF2, PAK3, PBK, PCSK1, PKIA, PLK1, POLQ, PPARG, PTGER4, PYCARD, RAPGEF3, RASA1, RDH12, RECQL, RECQL4, RTEL1, SACK1D, SAMHD1, SGCD, SH2B3, SLIT2, SPC24, TGFA, TICAM1, TICAM2, TLR3, TLR4, TNFAIP3, TNFRSF1B, TOP2A, TRAIP, TTK, USP18, ZAP70
Column: NIHMS2045162-supplement-Supplementary_Table_4.xls-GO_MEMKSHV_KSKSHV_long_term-Unnamed_23

Genes (93): ADAMTS17, ADGRG6, AIM2, AKR1C3, ANLN, BCL2L1, BIRC5, BUB1B, C3AR1, CAMK2N1, CCDC69, CCL2, CCL26, CCL5, CCNB1, CDC25A, CDC7, CDCA5, CDK1, CENPA, CENPE, CENPX, CXCL1, CXCL5, CXCL6, CXCL8, DBF4, DLGAP3, DLGAP5, DTL, EGR1, EHF, FBXO5, GINS3, GPR3, GPSM2, H2AX, HASPIN, IKBKB, IL1B, IL33, IL7, INCENP, IRF7, ISG20, KCNJ8, KIF14, LPXN, MACIR, MAP1S, MAPK11, MAPKAPK3, MAVS, MCM2, MCM3, MCM4, MYD88, NCAPG, NEK2, NETO2, NLRC5, OAS3, PAK3, PARP14, PCDHB11, PDE4B, PLK1, POLB, POLQ, PPP1R10, PYCARD, RAD54L, RBM47, RIGI, SACK1D, SAMHD1, SHFL, SIPA1, SPC24, SVIL, SYT7, TARBP2, TGFA, TGFBR1, TICAM1, TLR4, TNFAIP3, TSLP, TTK, USP44, ZAP70, ZNF469, ZWINT
Column: NIHMS2045162-supplement-Supplementary_Table_4.xls-GO_MEMKSHV_KSKSHV_long_term-Unnamed_24

Genes (97): ALPK2, ANXA1, ASB2, BIRC5, BLM, BRCA1, BUB1, BUB1B, CCL5, CD14, CDC25B, CDC25C, CDCA8, CDT1, CENPA, CENPE, CHRM3, CLSPN, CNTD1, CXCL1, CXCL6, DDX60, DPF3, DPP4, DVL1, FANCD2, FBXO5, FCER1G, FOXM1, GINS1, GINS3, GMNN, GRPR, HASPIN, HOXA13, IFIH1, IFIT2, IL1B, IL31RA, INCENP, IRAK2, IRF3, IRF7, IRGM, ISG15, IVL, KCNJ8, KIF14, KIF2C, KIF4A, KIFC1, KISS1, KLRC1, LGALS9, LPXN, MAVS, MCM2, MCM5, MCM7, MYD88, NCAPG, NDC80, NEK2, NES, NETO2, OAS2, OAS3, PARP14, PDE4B, PKIA, PLAU, PLK1, PLXNA4, POLR3A, PRAP1, PRC1, PTPRM, RAC2, RALB, RGS4, RRM2, SH2B3, SLAMF8, SLX1A, STMN1, TBX2, TCF21, TICAM1, TICAM2, TNFSF4, TONSL, TOP2A, TRIM21, USP44, ZFP36, ZNF469, ZWINT
Column: NIHMS2045162-supplement-Supplementary_Table_4.xls-GO_MEMKSHV_KSKSHV_long_term-Unnamed_25

Genes (89): AIM2, AJAP1, ANXA1, APOBEC3B, ARC, ARHGAP29, BRCA2, BUB1, BUB1B, C5AR1, CCL5, CCNB1, CCNE2, CDC20, CDC25A, CDC7, CDCA8, CDK2, CENPF, CENPX, CHTF18, CNTD1, COL1A2, CXCL5, CYP24A1, DBF4, DONSON, DPP4, DTL, EID3, FNDC4, FOSL1, GABBR1, GINS2, GINS4, GPRC5D, HERC6, IFNA1, IKBKB, IL17RA, IL33, INCENP, IRAK2, IRF3, IRGM, KIF23, KIF2C, KIFC1, LGALS9, LRFN5, MAPK3, MAPKAPK3, MAVS, MCM2, MCM8, MYD88, MYH11, NCAPG, NR5A2, OAS3, PCDHB16, PDE4B, PKMYT1, PLK1, POLR3A, PQBP1, PRC1, PRLR, RACGAP1, RALB, RBM47, RIGI, SAMHD1, SPC24, STX1A, TACC3, TGFBR1, TICAM2, TLR3, TMEM108, TNFAIP3, TOP2A, TREX1, TRIM26, TTBK1, TTK, USP18, USP44, ZWINT
Column: NIHMS2045162-supplement-Supplementary_Table_4.xls-GO_MEMKSHV_KSKSHV_long_term-Unnamed_26

Genes (94): AGT, AIM2, AKR1C1, ALPK2, ARHGAP6, ATAD5, BIRC5, BLM, BUB1, C5AR2, C7, CACTIN, CCNB1, CCND3, CCNE1, CDC20, CDC25A, CDCA5, CDCA8, CDT1, CLSPN, COL1A2, CXCL5, DCBLD2, DCHS1, DDX60, DLGAP5, DUSP1, FABP4, FBXO5, FGFR4, FOXM1, GINS2, GMNN, GNAT3, GTSE1, HASPIN, HAUS8, HGF, IFFO1, IKBKB, IL18, IL1B, IL33, ILRUN, INCENP, IRAK1, IRF3, IRF7, KIF22, KIF2C, KIF4A, KIF4B, KLRC1, MAPK3, MATN3, MAVS, MCM7, MCM8, MGLL, MTSS1, MYRIP, NCAPG, NLRP3, NR5A2, PPARG, PQBP1, PRAP1, PSMC3IP, PTHLH, PYCARD, RAC2, RACGAP1, RAD51AP1, RAPGEF3, RESF1, RRM2, SPAG5, TGFA, TGFBR2, TICAM1, TICAM2, TLR3, TNFAIP3, TNFRSF11A, TOP2A, TRIM21, TRIP13, TTK, UPF1, USP44, WFIKKN1, ZAP70, ZWINT
Column: NIHMS2045162-supplement-Supplementary_Table_4.xls-GO_MEMKSHV_KSKSHV_long_term-Unnamed_27

Genes (94): AKR1C2, ANXA1, BGLAP, BLM, BUB1, C5AR1, CAV1, CCL26, CCNB1, CCND1, CD14, CD274, CDC20, CDC25C, CDC7, CDCA5, CDCA8, CDK2, CDT1, CENPF, CENPX, CLSPN, CSF1, CXCR6, DLGAP5, DONSON, DTL, DUSP1, EGR1, ERRFI1, FCGR1A, GMNN, GPSM2, HASPIN, HHEX, IFI27, IKBKB, IL18, IL31RA, IL6, INCENP, IRAK1, IRF1, IRGM, KIF14, KIF2C, KLF4, MAP1S, MAPKAPK3, MATN3, MAVS, MCM4, MMRN2, MND1, MRAP2, MYD88, MYH11, NDC80, NEK2, NPLOC4, OAS2, OAS3, PAK3, PCDHGA5, PDE12, PDXP, PIM1, PLA2G4A, POLA2, PPARG, PRAP1, PTGER2, RACGAP1, RAD51, RANGAP1, RRS1, SAMHD1, SEMA3A, SEPTIN6, SHFL, SPX, STING1, SVIL, TICRR, TNFRSF11A, TOP2A, TPX2, TRERF1, TRH, TRIM21, TTK, USP44, WIZ, ZWINT
Column: NIHMS2045162-supplement-Supplementary_Table_4.xls-GO_MEMKSHV_KSKSHV_long_term-Unnamed_28

Genes (101): AGT, AIM2, AKR1C1, APOBEC3B, AURKA, BDKRB1, BRCA2, BUB1, C5AR2, CAPN2, CCL5, CCND3, CDC7, CDCA5, CDKN2D, CDT1, CENPE, CIZ1, DDX60, DLGAP5, DTL, ECT2, F12, FANCD2, FBXO5, FCER1G, FCGR1A, FER1L6, FOXM1, FURIN, GHRL, GINS4, GPR3, GPSM2, GTSE1, HASPIN, IFI27, IL15RA, IL6, INO80, IRF1, IRF7, IRGM, KIF20B, KIF22, KIF2C, KIF4A, KIFC1, KNL1, LPXN, MAPKAPK3, MAVS, MCM4, METTL3, MYD88, NDC80, NEK2, NLRP3, NT5E, PAK3, PARP9, PCLAF, PLK1, POLG2, PPARG, PQBP1, PRAP1, PRLR, PTK7, RAB11FIP4, RFC5, RGCC, RGMA, RGS4, RORB, RRM2, RTEL1, S1PR3, SEC14L1, SHANK1, SIK1, SKA1, SLIT2, SPC24, STING1, TARBP2, TDRD12, TICAM2, TLR4, TNFSF4, TOP2A, TRAIP, TRAPPC12, TRIM5, TRIP13, TTK, UPF1, USP44, VIT, XDH, ZFP36
Column: NIHMS2045162-supplement-Supplementary_Table_4.xls-GO_MEMKSHV_KSKSHV_long_term-Unnamed_29

Genes (95): ADGRL2, BCAR3, BIRC5, CACNA1G, CACTIN, CAV1, CCL5, CCNB1, CCND1, CCRL2, CD14, CD274, CDC20, CDC25B, CDC25C, CDT1, CENPF, CGAS, CYP26B1, DBF4B, DDX60, DMBT1, DTL, DUSP1, ELN, FBXL15, FBXO5, FIGNL1, FURIN, GINS3, GPRC5A, GTSE1, HTR7, IFFO1, IKBKB, IL17RA, IL1B, IL4R, INCENP, IRAK1, IRGM, ISG15, KIF11, KIF23, KIF4A, KLF4, KLRC1, LRWD1, MACIR, MAPT, MESP1, METTL3, MND1, MYD88, NDC80, NEK2, NLRP3, NUSAP1, OAS3, PALLD, PARP9, PCSK1, PIM1, POLD1, PTGER4, RAET1E, RAG1, RRS1, RTEL1, SLC15A3, SLIT2, SPC24, SPRY1, TDRD12, TERF2, TICAM1, TICAM2, TIMELESS, TNFAIP3, TNFSF4, TPX2, TREX1, TRIM26, TRIM36, TRIM8, TRIP13, TTK, TTL, TYRO3, UFD1, USP18, USP44, VIT, WIZ, ZWINT
Column: NIHMS2045162-supplement-Supplementary_Table_4.xls-GO_MEMKSHV_KSKSHV_long_term-Unnamed_30

Genes (87): AIM2, AKR1C1, ALDH1A3, APOBEC3F, ARHGAP6, BCL2L1, BIRC5, BUB1, CACTIN, CCDC69, CCL7, CCNB1, CCND1, CCNE2, CDC20, CDC7, CDCA5, CDT1, CENPF, CLSPN, CYLD, CYP26B1, DDX11, DDX60, DNA2, DPF3, EGR3, ELN, ENDOG, ERCC1, EYA1, FBXO5, FGL2, GINS3, GIPC1, GOLGA8S, GPR65, HASPIN, HMGA2, HOXA13, IFI27, IKBKB, IKBKE, IL18, IL1B, INCENP, INO80, IRAK2, ISG15, KAT2B, KIFC1, KLRC3, LGALS9, MAPKAPK3, MAVS, MCM4, MMP15, NLRP3, NR1I2, PBK, PCDHA10, PDE2A, PDE4D, PRAP1, PRR19, RAD51, RAD54L, RGCC, RHOC, SAMHD1, SAPCD2, SLX1A, SORBS2, SPC24, STIL, STING1, TGFB1, TICAM1, TICAM2, TLR4, TRAPPC12, TREX1, TRIM26, TRIP13, TTLL12, USP44, ZFP36
Column: NIHMS2045162-supplement-Supplementary_Table_4.xls-GO_MEMKSHV_KSKSHV_long_term-Unnamed_31

Genes (89): ADAP1, ADRB2, AKAP6, ARG2, AURKA, AURKAIP1, BIRC3, BLM, BUB1, CAMK2N1, CCNB1, CCNE2, CD14, CD80, CDC25B, CDCA8, CENPF, CENPK, CIT, CLCF1, CSF1, CYP26B1, DBF4, DDX11, DDX60, DPF1, DUSP1, E2F1, ESR2, FADD, FANCM, FBXL15, FBXO5, FNDC4, GINS3, GIP, H1-5, HASPIN, IKBKB, IL15RA, IL1B, IRAK1, IRAK2, IRF1, ISG20, KIF11, KIF15, KIF18A, KLF4, KNL1, LGALS9, LIG1, LRFN5, LSM10, MCM2, METTL3, MMP15, NDC80, NEXN, NLRC5, OAS2, OAS3, P4HA1, PDE4B, PIN1, PLSCR1, POLR3A, PPARG, PRAP1, RAET1E, RANGAP1, RASA1, RESF1, RMI2, RRM2, SIK1, SIPA1, SLC15A3, TACC3, TDRD12, TERF2, TNFSF4, TREX1, TRIP13, TSPAN32, TSPAN6, TTK, TTL, TTLL12
Column: NIHMS2045162-supplement-Supplementary_Table_4.xls-GO_MEMKSHV_KSKSHV_long_term-Unnamed_32

Genes (89): AIM2, ARRB2, AURKA, BIRC5, BRCA2, BRSK2, C7, CACNA1G, CACTIN, CCL2, CCL5, CCNB1, CCND1, CCNE2, CD14, CD274, CDC25B, CDCA8, CDKN2D, CDT1, DBF4B, DDX60, DLGAP5, DNA2, DTL, DUSP1, EHMT2, EPHA2, FADD, FANCM, FEN1, FOSL1, GJD4, GMNN, GRK5, GTSE1, HASPIN, HOMER3, IFI27, IL12RB1, IRAK2, IRGM, ITK, KAT2B, KIF15, KIF20B, KLRC3, LRFN5, MAD2L1, MAVS, MCM2, MCM3, MCM5, MCM7, MMP19, MX2, MYBL2, NDC80, NOTCH4, P4HA1, PARP14, PARP9, PCDHB7, POLB, PRAP1, PRC1, PSMC3IP, PTTG1, RAC2, RACGAP1, REC114, RESF1, RGMA, SLX1A, SMC2, SPC24, SRPK1, STIL, STING1, TACC3, TLR1, TLR4, TNFAIP3, TNFSF4, TPM1, TREX1, TRIM21, TRIP13, TTK
Column: NIHMS2045162-supplement-Supplementary_Table_4.xls-GO_MEMKSHV_KSKSHV_long_term-Unnamed_33

Genes (90): ADAMTS12, AIM2, AKR1C3, ALPK3, ATAD5, AURKA, BATF3, BCAR3, BIRC3, BIRC5, BLM, BRCA2, BUB1, CACNB3, CCL5, CCNB1, CD274, CDC25C, CDCA5, CDCA8, CDHR2, CDT1, CENPF, CENPX, CGAS, CIZ1, CXCL6, CYP26B1, DLGAP5, DPF3, DUSP1, EME2, ERCC1, EXO1, FABP4, FANCD2, GIT1, HASPIN, HGF, HOXA13, HTR1F, IQGAP3, IRAK1, IRF1, ITGA6, KIF18A, LIG1, LRRC70, MAPKBP1, MCM2, MCM4, MCM5, MCM7, METTL3, MKI67, MMP19, MTBP, MYBL2, NEK2, NR5A2, NRP1, P2RY8, PAX6, PDCD1LG2, PDE4B, PLAU, PNP, POU2F2, PRAP1, PROX1, RACGAP1, RBM47, RFC5, SOCS3, SORBS2, SPC24, STIL, TARBP2, TICRR, TLR3, TNFAIP3, TNFSF4, TONSL, TOP2A, TREX1, TRIM21, TRIP13, TTK, TTLL12, ZWILCH
Column: NIHMS2045162-supplement-Supplementary_Table_4.xls-GO_MEMKSHV_KSKSHV_long_term-Unnamed_34

Genes (84): ADAMTS12, ADAMTSL4, AKAP6, B3GALT5, BCAR3, BIRC5, CACTIN, CAPN1, CCNB1, CD177, CDC25B, CDCA8, CDKN2D, CDT1, CENPE, CENPF, CSF1, CXCL1, CXCL6, DBF4B, DUSP1, ECT2, EDNRA, EGFR, EGR3, EME2, FADD, FANCD2, FBXO5, FSD1, GFER, GHRL, GINS2, GINS4, HASPIN, HOXA13, IKBKE, IL31RA, IL7, INCENP, ITK, KLF2, KLF4, LMNA, LSM10, MAP1S, MAPKAPK3, MCM3, MCM7, MLKL, MMRN2, MTBP, MYO1G, NDC80, NLRP3, PARP9, PCDHB14, PCSK1N, PKMYT1, PLK4, PPARG, PRAP1, PSMC3IP, PTTG1, PYCARD, RAD54B, RFC5, RTEL1, SHB, SLFN11, SMAD6, SMC2, SPRY1, STIL, TARBP2, TCF21, TCHH, TGFB2, TLR1, TRIM5, TTK, USP44, WDR76, ZPR1
Column: NIHMS2045162-supplement-Supplementary_Table_4.xls-GO_MEMKSHV_KSKSHV_long_term-Unnamed_35

Genes (86): ADAMTSL4, AKR1C3, ANLN, ATAD5, AURKA, C3AR1, CACNB3, CCNE2, CD177, CDC25A, CDCA8, CDK2, CDT1, CENPE, CENPF, CENPK, CENPX, CGAS, CIT, CLSPN, DBF4B, DPF3, FBXO5, GPR78, GREM1, H2AX, HAUS8, IFI35, IKBKE, INCENP, IRF3, LRFN5, LSM10, MACIR, MATN2, MBLAC1, MCM8, METTL3, MKI67, MMRN2, NEK2, NLRC5, NTRK2, PAK3, PCDHB10, PDE2A, PDXP, PHLDA2, PQBP1, PRAP1, PRLR, PTGER4, PTTG1, PYCARD, RAD51AP1, RAD54B, RAET1E, RARG, RDH5, RECQL, RFC2, RGS16, RTEL1, RTP4, SPAG5, SPC24, TEC, TERB1, TICAM2, TLR3, TMEM229B, TNFSF4, TNFSF8, TOM1L2, TPM1, TRIM5, TRIM8, TRIP13, TSLP, TTK, TTLL12, TUBG1, UIMC1, WFDC1, WNT7B, ZMYND8
Column: NIHMS2045162-supplement-Supplementary_Table_4.xls-GO_MEMKSHV_KSKSHV_long_term-Unnamed_36

Genes (82): ADGRE2, ADRA1B, AIM2, AJUBA, ALPK3, ANLN, AP5S1, AURKA, BCAR3, BIRC5, BLM, BUB1, CACTIN, CCL5, CCNB1, CCNB2, CD274, CDC25C, CDCA8, CDT1, CENPE, CENPF, CHMP6, DBF4B, DLGAP5, DMBT1, DONSON, DPF1, ESR2, EZH2, FADD, FANCD2, FBLN1, FCER1G, GINS2, HASPIN, IFNE, IKBKB, IKBKE, IL18, IL31RA, ILRUN, INCENP, IRF3, KDM8, KNTC1, LYPD1, MAD2L1, MATN2, MEPCE, MKI67, MND1, MSC, MYO1G, NIBAN2, NLRC5, OAS3, PKMYT1, PRC1, PRLR, PYCARD, RAB11FIP4, RAD51, SPINK1, STING1, STN1, TACC3, TBC1D3, TFPI, TICAM2, TICRR, TLR4, TONSL, TOP1, TPX2, TREX1, TRIM5, TRIM8, TRIP13, TYRO3, USP44, ZFP36
Column: NIHMS2045162-supplement-Supplementary_Table_4.xls-GO_MEMKSHV_KSKSHV_long_term-Unnamed_37

Genes (76): ANLN, BIRC5, BUB1, C5AR1, CCNB2, CCND1, CD14, CDC7, CDCA8, CDKN2D, CENPF, CLSPN, CRB1, DBF4B, DDX60, DLGAP5, DPF1, DUSP1, EME2, ERCC1, FANCD2, FBLN1, FBXO5, FMN2, GHRL, GPR65, GTSE1, HOXA13, IFI35, IL18, INCENP, IRF1, IRF7, ISG15, KISS1, MAVS, MCM2, MYD88, NLRC5, NPLOC4, NUSAP1, OAS3, PAGR1, PDE4B, PDE4D, PNP, POLE2, PSMC3IP, PTGER2, RAD51AP1, RAD54L, RECQL, RFC3, RFC5, SAMHD1, SLA2, SLC15A3, SPAG5, SPHK1, STMN1, TBC1D3G, TCF21, TEC, TGFB2, THAP11, TLR4, TP73, TPX2, TRIM5, TSLP, TTBK1, TTK, TTLL12, TYRO3, VWA1, WDR76
Column: NIHMS2045162-supplement-Supplementary_Table_4.xls-GO_MEMKSHV_KSKSHV_long_term-Unnamed_38

Genes (79): ADAMTS1, ADAP1, ANTXR1, BRCA2, BUB1, CAMK2N1, CCL5, CCNB1, CD14, CD177, CDC25C, CDH2, CDT1, CENPF, CENPX, CIT, CLPB, CXCL5, DCSTAMP, DLGAP5, DPF3, DUSP1, DUSP3, EID3, EME2, FANCM, FBXO5, FCER1G, FGL2, FNDC4, GINS4, GLP2R, GREM1, HDAC1, HECW2, HOXA13, IL15RA, IL18, IL1A, ILRUN, INCENP, IRF7, IRGM, ISG20, JPH2, KCTD13, KIF23, KIFC1, KLRC3, MAVS, MCM7, MLC1, MND1, MYD88, NEK2, NET1, NT5E, PAF1, PARP14, PARP9, PASK, PKMYT1, PLK4, PLSCR1, PRAP1, PTGER1, RBM14, SLC15A3, SPRY2, TACC3, TLR4, TOX, TRIP13, UIMC1, USP44, VPS4A, VWA1, WIZ, ZWILCH
Column: NIHMS2045162-supplement-Supplementary_Table_4.xls-GO_MEMKSHV_KSKSHV_long_term-Unnamed_39

Genes (80): ANO1, ANTXR1, ASPM, ATAD5, BCL7B, BCR, BIRC3, BLM, CCL5, CCNB2, CCRL2, CDC25A, CDC25C, CDCA8, CDKN2D, CDT1, CENPE, CGAS, CLSPN, COL11A1, COL9A2, DLG4, DNMT1, DPF3, DUSP1, EDNRA, EGFR, EPHA2, FANCD2, FAT3, FUS, GATA2, GIPC1, GTSE1, H1-5, HASPIN, HECW2, HGF, IFI44L, IL17RE, IL1A, INO80, IRF3, IRGM, KATNB1, KDM8, KIF11, KIF4A, KLF4, KRT14, MCM8, MRAP, MSC, MTBP, MX2, MYD88, NLRP3, NPLOC4, PARP14, PLSCR1, POLD1, PRAP1, PTGER2, PTGER4, RAD51, RBM47, RFFL, RMI2, SIPA1L3, SLA2, SLC15A3, SOX9, SPAG5, SRPK1, STN1, TICAM2, TNFSF4, TNFSF8, TTBK1, USP44
Column: NIHMS2045162-supplement-Supplementary_Table_4.xls-GO_MEMKSHV_KSKSHV_long_term-Unnamed_40

Genes (73): ANLN, ARHGAP24, BCL10, BCL7B, BCR, BLM, BMAL1, C5AR1, CAPN2, CCNB1, CDC25A, CDCA8, CENPF, CENPK, COL9A2, CTC1, DUSP1, DYNC1H1, EGFR, FABP4, FANCM, FBXO5, FURIN, GOLGA8S, GPSM2, HASPIN, HECW2, IKBKB, IKBKE, IL7, INCENP, IRF7, IRGM, ITGB6, KIF15, KLRC3, KPNA2, LOXL3, LPAR1, MAD2L1, MCM3, MGLL, NEK2, PIN1, PKMYT1, PKP2, PPARG, PRAP1, RAD51, RAD51AP1, RAD54L, RASIP1, RASSF5, RBM47, RBPJ, RORB, SDK1, SIGIRR, SLX1A, SMARCAL1, SPHK1, SRPK1, STN1, TICRR, TP73, TRERF1, TREX1, TRIP13, TTBK1, TTK, USP18, USP44, WNT7B
Column: NIHMS2045162-supplement-Supplementary_Table_4.xls-GO_MEMKSHV_KSKSHV_long_term-Unnamed_41

Genes (78): AIM2, ANLN, ANXA1, BCL10, BCL7A, BCL7B, BIRC3, BRCA2, BUB1, CCND1, CDCA8, CDK1, CDT1, CLPB, CLSPN, CSF1, CYP27C1, DDX60, DLGAP5, DPF1, DUSP1, FANCM, FAT4, FBLN5, FBXO5, FGFR2, GHRL, GINS4, GRPR, H2AX, HASPIN, HROB, IL4I1, ISG15, ITGA6, JPH2, KIF15, KIF4B, KLF4, KPNA2, LOXL3, MAD2L1, MBLAC1, MC1R, MND1, MYBL2, NFKBIA, NLRC5, NLRP3, NUSAP1, PDE4D, PPARGC1B, PRC1, PRIM1, PSRC1, PTGER4, PYCARD, RAD51, RAD54B, RAP1GAP2, RTN4RL1, SEC14L1, SLX1A, SMC2, SPAG5, SYT11, TGFBR2, TICRR, TIMELESS, TLR1, TNFSF4, TOP2A, TRAIP, TREX1, TRIP13, TSLP, TSPAN32, USP44
Column: NIHMS2045162-supplement-Supplementary_Table_4.xls-GO_MEMKSHV_KSKSHV_long_term-Unnamed_42

Genes (73): ADGRG1, ANLN, ASPM, BCL7A, BRCA1, BUB1, C5AR1, CCL5, CCND1, CDC25A, CDC25C, CDKN2D, CKS2, COL11A1, COL5A2, CYLD, DLGAP5, DMBT1, DSG2, DTX3L, ECT2, EDNRA, ENDOG, FANCD2, FBLN5, GEM, GJB3, GPR68, GTSE1, IFNA13, IRF1, IRF3, MAD1L1, MAD2L1, MAPKAPK3, MCM3, MLKL, MYBL2, NFKBIA, NFKBIB, NLRP3, NT5E, PARP9, PCDHB9, PDE4B, PPP1R10, PRAP1, PRLR, RACGAP1, RAD51, RAD54B, RBM47, RGCC, SAMHD1, SEPTIN6, SLAMF8, SMARCD1, SMC2, SPDYE8, STIL, TBC1D3L, TICAM2, TLR3, TLR4, TLR6, TONSL, TREX1, TRIM5, TRIP13, TSPAN32, TTK, UIMC1, WDR76
Column: NIHMS2045162-supplement-Supplementary_Table_4.xls-GO_MEMKSHV_KSKSHV_long_term-Unnamed_43

Genes (76): ADAMTS1, AIM2, AKR1C3, ANGPTL7, ASPM, BCL7A, BLM, BRCA1, BUB1, C5AR1, C5AR2, CCL5, CCNB1, CD274, CDT1, CENPE, CENPF, CENPK, COL5A2, DBF4, DCTN2, DLGAP5, DUSP1, EME2, ERCC1, FABP4, FANCM, FIGNL1, GMIP, H2AX, IGF1, IKBKB, INCENP, IRF7, ITK, KIF20B, LGALS9, MAD2L1, MEPCE, MYD88, NEK2, NFKBIB, NLRP3, NUSAP1, PAF1, PAX8, PDE2A, PDE4D, PKP2, POLG2, PPARG, PTGER1, PTGER4, PYCARD, RAD54L, RGCC, RGS16, SACK1D, SAMHD1, SEMA7A, SLC15A3, SMARCD1, SOCS1, STIL, STING1, SYT11, TENM3, TICAM1, TIMELESS, TLR1, TMEM100, TONSL, TTBK1, TUBG1, USP44, ZWILCH
Column: NIHMS2045162-supplement-Supplementary_Table_4.xls-GO_MEMKSHV_KSKSHV_long_term-Unnamed_44

Genes (75): ACTC1, AIM2, ANGPTL7, ASPM, BCL10, CCL5, CCND1, CD274, CD68, CDC25B, CDK2, CDKN2D, CDT1, CLDN14, CLPB, CLSPN, COL9A3, CYLD, DBF4B, DDX60, DPF1, DUSP1, DVL1, EID3, EME2, FANCD2, FGFR2, FZD8, GIT1, GMNN, GPR3, GTSE1, HASPIN, HLA-DMB, IFI35, IL18R1, INCENP, IRF1, IRF7, KIF4A, KLF4, KLRC3, MAVS, MILR1, PENK, PPARG, PRAP1, PRC1, PTGER1, RAET1E, RASSF5, RECQL, RGCC, RIPK3, RMI2, RTP4, SAMHD1, SMARCD1, SMC2, SOX9, SPAG5, STING1, TBC1D3, TBC1D8, TBX2, TFPI, TIMELESS, TLR3, TLR6, TRIP13, TTL, TUBG1, USP44, WDR76, ZWILCH
Column: NIHMS2045162-supplement-Supplementary_Table_4.xls-GO_MEMKSHV_KSKSHV_long_term-Unnamed_45

Genes (74): BIRC3, BLM, BRCA2, BUB1, C5AR2, CCNB1, CD14, CD9, CDC25A, CDH1, CENPE, CENPF, CGAS, CIZ1, CKS2, COL5A1, COL9A3, DMBT1, DSG2, EME2, ERCC1, EXO1, EZH2, FBXO5, FCHO1, FGL2, FSD1, GEM, GPR3, GPSM2, GUCY2F, HASPIN, HDAC1, HECW2, HLA-DMB, IFNE, INCENP, IRAK1, IRF1, IRGM, LGALS9, MAPKAPK3, MCM8, NEK2, NFKBIA, NPPB, ORAI1, PAF1, PDE4D, PDXP, PENK, PLEK, PRAP1, PRIM2, PYCARD, RACGAP1, RBM14, RECQL, RFFL, RGCC, RMI2, SIRT6, SOCS3, STING1, STMN1, TBC1D3G, TICAM1, TICRR, TRIM21, TSLP, TTK, TYRO3, ZFP36, ZWILCH
Column: NIHMS2045162-supplement-Supplementary_Table_4.xls-GO_MEMKSHV_KSKSHV_long_term-Unnamed_46

Genes (66): ADAMTS1, AKAP8, ALKBH4, BCL7B, BLM, C8G, CCL26, CCL5, CCNB1, CD68, CD80, CDH15, CENPK, COL16A1, COL5A1, CRTAM, DLG1, DPF1, EME2, EZH2, FBXO5, FEN1, FGL2, HASPIN, IFI35, IGF1, IKBKB, INCENP, IRF1, IRF9, ISG15, KIF23, KLF4, KRT15, MCM3, METTL3, NEBL, NEK2, NES, NET1, NLRP3, PAK1, PARP14, PCSK1N, PLA2G4A, PPP1R10, RAD51AP1, RDH14, SAMHD1, SIRT6, SLFN11, SPHK1, TBC1D25, TGFBR2, TLR1, TLR4, TLR6, TPX2, TREX1, TRIP13, TTK, UIMC1, USP44, WRAP53, ZFP36, ZFP42
Column: NIHMS2045162-supplement-Supplementary_Table_4.xls-GO_MEMKSHV_KSKSHV_long_term-Unnamed_47

Genes (72): ACTC1, ADH6, BRCA1, BRCA2, BUB1, CACNB3, CCL5, CD14, CD80, CDC25B, CDC25C, CDC7, CDT1, CENPK, CLSPN, COL16A1, CXCL6, CYP26B1, DDX60, DGKG, ERCC5, FANCD2, FBXO5, FCHO1, FEN1, GJC2, H2AX, IL1A, IL1RAP, IRF1, IRF3, MAD2L1, MCM4, NUSAP1, PAGR1, PARP9, PDXP, PIK3AP1, POLE2, PRC1, RAD51, RAET1E, RBM14, RBM47, RFC2, RHOG, SEMA3D, SERPINH1, SGO2, SIPA1, SIPA1L3, SLC15A3, SMC2, SPAG5, STING1, STMN1, TACC3, TARBP2, TGFB1, TICAM1, TICAM2, TICRR, TLR3, TLR4, TNFSF8, TRAIP, TRIM36, TRIP13, TTK, USP44, VRK2, WRAP53
Column: NIHMS2045162-supplement-Supplementary_Table_4.xls-GO_MEMKSHV_KSKSHV_long_term-Unnamed_48

Genes (72): ADAMTS1, AKAP8, AMIGO2, ARHGAP24, ARRB2, ATAD5, AURKAIP1, BCL2L1, BCL7A, BCR, BRCA2, BUB1, C5AR2, CACTIN, CCL5, CD14, CDC25A, CENPF, CGAS, CNTD1, CRTAM, CXCL6, CYLD, DLG1, DONSON, ECT2, EID3, ERCC5, FANCA, FGL2, GABBR1, GAP43, GIT1, GTSE1, HASPIN, IL4R, INCENP, IRF7, KIF23, KIF4A, KIFC1, KLF4, KLKB1, KLRC3, LRP8, MAPT, MCM4, MYD88, MYO1G, NPPB, PARP4, PARP9, PDCD1LG2, PML, PTGER4, PYCARD, RACGAP1, RAD51, RHOC, RTEL1, SACK1D, SCRIB, SERPINH1, SOCS1, SPHK1, SPRED3, STING1, TLR4, TNFRSF11B, TREX1, UIMC1, WAS
Column: NIHMS2045162-supplement-Supplementary_Table_4.xls-GO_MEMKSHV_KSKSHV_long_term-Unnamed_49

Genes (69): ATAD5, BIRC3, BUB1, C9, CCL5, CCNB1, CDT1, CENPK, CLPB, CYP26B1, DUSP1, EID3, EZH2, FANCD2, FANCM, FIGNL1, GINS3, GJC2, GPS2, H2AX, HLA-DMB, IFI35, IFI44L, IFNE, IKBKE, IL1A, IRF1, IRF3, KLF4, KRT16, LGALS9, LY96, MKI67, NEBL, PCDH1, PDCD1LG2, PIN1, PRAP1, PRC1, PTGER2, RASA1, RESF1, RGS7, RTEL1, SAFB2, SERAC1, SHFL, SLAMF8, SLC15A3, SMARCD1, SPX, TAFA3, TBX2, TEC, TFPT, TGFB1, TICAM2, TICRR, TNFRSF11B, TOP2A, TPPP, TREX1, TRIP13, TTBK1, TUBG1, TYRO3, WAS, WFDC1, XRCC1
Column: NIHMS2045162-supplement-Supplementary_Table_4.xls-GO_MEMKSHV_KSKSHV_long_term-Unnamed_50

Genes (67): ANKLE1, BCR, BRME1, BUB1, CCND1, CCNP, CD9, CDHR4, CENPF, CGAS, CNTD1, COL1A1, CXCL6, CYLD, DTX3L, FBXO5, FCER1G, GIT1, GTSE1, HNF4G, IL4I1, INCENP, INO80C, IRAK1, IRAK4, IRF7, IRGM, KIF11, KLRC3, KNSTRN, KRT81, LGALS9, MAD2L1, MAPK7, NLRC5, NUSAP1, PAK1, PARP9, PDE3A, PDE4B, POLE, PRAP1, PTGER4, PYCARD, RACGAP1, RASAL3, RGCC, SAMHD1, SERAC1, SLC25A22, SMC2, SPAG5, SPHK2, TAS1R3, TICAM2, TICRR, TLR1, TOP6BL, TREX1, TRIM5, TTK, TTLL12, UIMC1, WDR76, XRCC1, ZFP36, ZWILCH
Column: NIHMS2045162-supplement-Supplementary_Table_4.xls-GO_MEMKSHV_KSKSHV_long_term-Unnamed_51

Genes (66): ADAMTS2, ANKLE1, ANXA1, AURKAIP1, BIRC3, BLM, BRME1, CASP9, CCNB1, CDC25C, CDT1, CENPE, CENPF, CLPB, COL1A1, CTSS, DDX11, DUSP1, EME2, ERRFI1, EZH2, FADD, FBXO5, FCHO1, FGL2, GFER, H2AX, HASPIN, IKBKB, IKBKE, IL4I1, INO80B, KIF4B, LY96, MAPK7, MAVS, MMP8, MYD88, NABP2, NFKBIA, P2RY2, PDE2A, PENK, PLSCR1, PRC1, PRIM1, RAD51AP1, RASA2, RMI2, SEMA7A, SGO2, SLA2, SLC27A4, SMAD6, SMC2, TICAM2, TLR1, TLR3, TLR4, TREX1, TRIP13, TSPAN32, UIMC1, VCAM1, ZMYND8, ZWILCH
Column: NIHMS2045162-supplement-Supplementary_Table_4.xls-GO_MEMKSHV_KSKSHV_long_term-Unnamed_52

Genes (67): ADAMTS2, ANXA1, BCL10, BRCA2, BUB1, CAV1, CDC25C, CDC7, CGAS, CKS2, CLCF1, CTSV, CYP26B1, DDX11, EPGN, FANCA, FEN1, GNG11, GPR75, HASPIN, HMCN1, HOXA13, IKBKB, IRAK1, IRF3, IRGM, IRS1, KIF15, KIF4A, KLF4, MAD2L1, MAPK3, MCM2, NABP2, NLRC5, NR1I3, PAGR1, PDE3A, PIK3AP1, PIN1, PLA2G4A, PRAP1, PTGER4, PYCARD, RAD51, RAD51B, RAP1GAP2, RFC3, RGCC, SAMHD1, SCRIB, SHB, SLC15A3, SOCS3, SPAG5, SPHK1, TBC1D10B, TLR1, TLR3, TOP2A, TPX2, TREX1, TRIM5, TSPAN32, TTK, TUBGCP2, TYRO3
Column: NIHMS2045162-supplement-Supplementary_Table_4.xls-GO_MEMKSHV_KSKSHV_long_term-Unnamed_53

Genes (64): ABR, ADAMTS1, ARRB2, AURKAIP1, BATF3, BLM, CACTIN, CASP9, CCNB1, CCND3, CDK2, CENPF, CTSV, CYP26B1, DAXX, DDX60, ECT2, EHMT2, EME2, FBXO5, FEN1, FIGNL1, FSD1, GFER, GHRL, GRAMD1C, HASPIN, HNF1A, IFI6, IFNE, IKBKE, IL4R, KLRC3, MAD2L1, METTL3, MTBP, MYBL2, MYD88, NFKBIA, NLRP3, NUDT16L1, NUSAP1, PARP9, POLG2, POLN, PYCARD, RAC2, RACGAP1, RAD51B, SIGIRR, SMG5, SOCS1, STPG1, SUV39H1, TENM2, TGFB1, TGFBR1, TLR3, TLR4, TRAIP, TRIM5, TTK, WIZ, ZBED2
Column: NIHMS2045162-supplement-Supplementary_Table_4.xls-GO_MEMKSHV_KSKSHV_long_term-Unnamed_54

Genes (62): ADAMTS1, ARG2, ATAD5, BCL10, BCL7B, BCR, BIRC3, BRCA2, CCND1, CDC25B, CDC25C, CDC7, CDT1, CXCL5, CYLD, DBF4B, DUSP1, FANCD2, FBXO5, H2AX, IFI35, IL18R1, IRF3, KIF20B, KIFC1, LRRC4B, LY96, MAD2L1, MAPK3, MCM4, MCM7, MMP11, MPC2, MRGBP, MYD88, NLRC5, PDE2A, PIM2, PIN1, POLN, PPP2R1A, PRAP1, RAPGEF3, RTEL1, SHB, SLC15A3, SPAG5, TBC1D3L, TEC, TGFBR1, TLR6, TMEM102, TOP2A, TOP6BL, TREX1, TRIM26, TRIP13, TUBG1, VRK2, WFDC3, ZNF675, ZWILCH
Column: NIHMS2045162-supplement-Supplementary_Table_4.xls-GO_MEMKSHV_KSKSHV_long_term-Unnamed_55

Genes (63): AP5S1, APOA1, ARTN, BRCA2, BRME1, CACTIN, CCND1, CCNE2, CDK2, CDT1, CLCF1, COL4A2, DUSP1, EPGN, ESRRA, EXOSC4, FCER1G, FURIN, GIP, GIT1, GMIP, GPC4, GPSM2, HECW2, IFI44, IL1A, IL21R, INCENP, INO80, IQGAP3, IRAK4, IRGM, KLKB1, KLRC3, MMP11, MRGBP, MTFR2, NFKBIA, NFKBID, NLRP3, NTS, NUSAP1, PARP14, PPARG, PPP1R10, PPP4C, PRAP1, PYCARD, RAD51, RBM14, RGCC, RMI2, SACK1D, TAFA3, TBC1D3C, TICAM1, TICAM2, TICRR, TLR4, TOP6BL, TRIM5, TRIP13, TTK
Column: NIHMS2045162-supplement-Supplementary_Table_4.xls-GO_MEMKSHV_KSKSHV_long_term-Unnamed_56

Genes (62): ARRB2, BCR, BIRC3, BRCA1, CD74, CDC25B, CDT1, CENPE, COL4A2, CTSS, CYLD, DDX11, DPF1, DSN1, EME2, FAP, FCER1G, FIGNL1, FOXM1, GABBR2, GPS2, HASPIN, IFI35, IL4R, IRF3, IRGM, IRS1, KIF4A, MCM2, MKI67, MTBP, MYD88, NLRP3, PAK1, PARP9, PAX8, PCDHA1, PDE3A, PDE4B, PIAS4, PPP4C, PRAP1, PRIM2, RAG1, RBM47, RFC5, RGP1, RTEL1, SACK1D, SLC15A3, SMC2, STMN1, SYT11, TFR2, TICRR, TLR3, TLR6, TREX1, TRIM21, TUBG1, WFDC1, ZWILCH
Column: NIHMS2045162-supplement-Supplementary_Table_4.xls-GO_MEMKSHV_KSKSHV_long_term-Unnamed_57

Paper: PMC12068558 (part 3 of 19)
